Source: Rummagene, which extracts columns of genes from supplementary tables. Genes are given as human symbols even where the study used another organism, and not in the table's order.

Genes (248): ABHD16A, ACP2, ADH4, AKR1C2, ANKRD37, AP1G2, AP4E1, APMAP, ARGLU1, ARHGEF26, ARL4C, ASH2L, ATIC, ATP6V1B2, ATP6V1C1, ATXN1, AZI2, BAG3, BMP2K, BMPR1B, BRD9, BTF3, C2CD4D, C6orf15, CACTIN, CALB1, CARMIL3, CCDC92, CCNF, CD52, CDH1, CDKL5, CEBPB, CERS4, CHM, CHRNB1, CHST3, CIMIP2A, CIRBP, CLDN22, CLIP1, COL25A1, COQ10B, COQ2, CUL1, CYBA, CYSRT1, DCAF6, DCBLD1, DDX24, DDX28, DGAT1, DIMT1, DIPK1B, DKC1, DLEU7, DNAJC14, DNM2, DOCK1, DPYSL4, DUSP14, DZIP3, EFCAB7, EIF3I, ELL, ELOVL6, EMC9, ERVV-1, EXD2, EYA4, FAM114A1, FAP, FBN1, FKBP8, FLVCR2, FMO5, FNDC3A, FUT2, GDF15, GIT2, GLRX5, GLS, GMFB, GPATCH11, GPATCH8, GPC1, GPR176, GPR34, HEXA, HHIP, HNRNPA3, HSPA4, HTATSF1, ID3, IDNK, IER3IP1, JCAD, JUNB, KANK2, KANK3, KATNA1, KBTBD11, KCNQ5, KCNT1, KDM1A, KRAS, L3MBTL2, LCOR, LGALS1, LRP3, LRRC4B, LRRC8E, LRRN3, LRRTM4, LSMEM2, LYRM7, MAN1B1, MAP2K7, MAP3K10, MAP3K20, MAP7D3, MCUB, MICB, MIEN1, MMP2, MRPS24, MSANTD3-TMEFF1, MTIF2, MYO1F, NABP1, NAGLU, NCBP2, NCOA7, NDUFA13, NEIL1, NELFCD, NHERF1, NOC2L, NONO, NPSR1, NR2C2, NR2F6, NRL, NUCB2, OR10A2, OR4P4, OR56B4, PACSIN2, PAK4, PDE12, PER3, PHC1, PIAS2, PIGC, PODXL, PPT2, PRODH2, PRPF39, PRSS37, PRSS50, PSG4, PSMD9, PTH1R, PYROXD1, QRFP, RAB11FIP3, RBIS, RBL2, RBM6, RECQL, RGS4, RIN2, RIOK1, RNF10, RNF13, RNF146, RNF20, RNF213, ROBO1, RPL24, RPL35, RPS4Y1, RUSF1, RWDD1, SAA2, SARM1, SELENOO, SENP2, SEPTIN1, SH2B3, SHOC1, SLC1A4, SLC25A12, SLC25A38, SLC25A51, SLC27A1, SLC39A1, SLC48A1, SLC4A11, SLC7A6OS, SMIM15, SMPD2, SNAI3, SNRNP27, SNRPB, SPIDR, SREK1IP1, SRGN, STOML2, STRBP, SYCE2, SYNE1, TAF9, TCEA1, TCEA3, TEAD1, TECTA, TERF1, TEX9, TIAM2, TIMM44, TLNRD1, TM9SF3, TOMM22, TREX1, TSC22D3, TSLIG2, TSSK3, TXNDC12, URGCP-MRPS24, UROC1, VCP, VTI1B, WDR83OS, YY1, ZAP70, ZC3H18, ZCCHC14, ZFHX4, ZNF146, ZNF213, ZNF473, ZNF506, ZNF514, ZNF606, ZNF667, ZNF696, ZNF830
Column: mmc2.xlsx-Sheet1-Gene_Symbol
Caption: analysis to functionally annotate and predict the biological roles of these genes (Figure 5D; **Tables S2**)  Table S2. RNA-Seq Differential Gene Expression CD90− versus CD90+ Clones, Related to Figure 5

Paper: PMC4050474
